Paper: PMC3000051
Gene lists read by software from the paper's tables and supplementary files (Rummagene). Names were converted to human gene symbols, whatever the organism studied; row order is not kept.

Column: 09-139998.nxml--Ingenuity_ID
Caption: The discriminatory genes identified by microarray analysis (**Table 1**)  Summary of the discriminate panel of Gc sensitivity genesRGS14SIAT4BBMPRIIATP8 B2PCCAELOVL1ANP32EMPPE1APBB1SUMO4ATP8A1DR1XPNPEP1CELSR1NEDD9PIGBIFI16RAB3GAP1HNRPA1
Genes (17): ANP32E, APBB1, ATP8A1, CELSR1, DR1, ELOVL1, HNRNPA1, IFI16, MPPE1, NEDD9, PCCA, PIGB, RAB3GAP1, RGS14, ST3GAL2, SUMO4, XPNPEP1
